Paper: PMC13523733
Source: Rummagene, which extracts columns of genes from supplementary tables. Genes are given as human symbols even where the study used another organism, and not in the table's order.

Column: nl6c00689_si_003.xlsx-Total_124-Gene_Names
Genes (52): SMC1A SAA2 C1QC CAND1 MPZ ROCK2 OPTN FGA APOE CCDC81 C3 SLFN14 VTN CFB HP VWF C1QA TTR APOC1 APOA4 IGL HNRNPC ABCB9 SERPINA1 LMNB1 C1QB FCGBP APOM STAG3 C9 APOL1 STRN4 SIGLEC16 SSC5D CLIP1 APOA2 LPA SMC3 C1S HBA2 SERPINC1 HNRNPA2B1 CSF2RB HPR C4B H4C8 SAA2-SAA4 APOD PRG4 MED31 CFH SAA1

Column: nl6c00689_si_003.xlsx-Row_cluster_heatMap-Gene_Names
Genes (15): FGA LPA VTN APOE APOL1 C3 HP SAA2-SAA4 APOA2 APOC1 VWF SERPINA1 TTR APOA4 C4B
